Paper: PMC8027124
Source: Rummagene, which extracts columns of genes from supplementary tables. Genes are given as human symbols even where the study used another organism, and not in the table's order.

Column: Table_2.xlsx-Sheet1-Extended_table_2_DEG_list_of_fever_and_infection
Caption: surgery, difficulty breathing and artificial ventilation. The list of significant DEGs is tabulated in **Supplementary Table 2**  Click here for additional data file
Genes (244): A2M, ACIN1, AGPAT1, AHSA1, AKR1C3, ANKRD17, APOL1, APOL3, AQP1, ARHGDIB, ARPC1B, ATP6V0E1, AUP1, BAG3, BANF1, BANP, BAX, BCL3, BCL6, BST2, C1QA, C1QB, C1QTNF1, C1R, C1orf54, CALR, CAMTA1, CCT3, CD14, CD22, CD37, CD53, CD63, CDK2AP2, CEBPB, CETN3, CFDP1, CHD1, CHORDC1, CLDN15, CP, CRELD1, CRYAB, CSPP1, CSRP2, CSTB, CTDSP2, CTSA, CTSZ, CYBA, DERL2, DNAJA1, DNAJB1, DNASE1L2, DYNLT1, EIF3E, EIF3J, EIF4EBP1, EPHX1, FASTKD1, FCER1G, FKBP2, FKBP4, FLII, FN1, FTL, FUBP1, FXR1, FXYD5, GBP2, GIMAP4, GNG11, GPR4, GRN, GSDMB, GSTP1, GYPC, H2BC12, H2BC21, H2BC5, HAMP, HIBCH, HIGD1B, HIPK2, HMBOX1, HMOX1, HNRNPH3, HSP90AA1, HSPE1, IFI16, IFI30, IFI44, IFITM1, IFITM2, IL32, IRF7, IRF9, IVNS1ABP, JMJD6, JTB, KIF5B, KLF6, KRCC1, KTN1, LAPTM5, LAT2, LEF1, LGALS9, LMO2, LPAR1, LPIN1, MANF, MAP4, MARS1, MCL1, MGAT1, MGLL, MGST2, MKNK2, MORC2, MPHOSPH8, MS4A6A, MTCP1, MYL12A, NCOR1, NDP, NDRG1, NINJ1, NME7, NMT1, NMT2, NOL8, NOP10, NOP56, NPC2, NQO1, NUCB2, NUPR1, NXF1, OFD1, P4HA1, P4HA2, PAPOLA, PCBD1, PDIA3, PDIA4, PDIA6, PDLIM1, PEX6, PGAM2, PHF14, PKP4, PLAAT4, PLOD1, PLOD3, PLXND1, PPIB, PPID, PPP1R12A, PRELP, PRPF38B, PTBP1, PTPN6, RALGDS, RAMP3, RBBP6, RBM14, RBM38, RELA, RGS3, RHBDF2, RNASET2, RNF130, ROCK1, RPL22, RPL5, RPS16, RPS19, RPS27L, RPS3, RPS6, RRAS, S100A10, S100A11, SAFB2, SAMD4A, SAT1, SCARB1, SDF2L1, SEC11A, SEC61B, SEMA3F, SERF2, SERPINH1, SH3BGRL3, SHC1, SIPA1, SIRT7, SLC15A3, SLC25A28, SLCO2B1, SLCO4A1, SNAP23, SP100, SP110, SPATS2L, SPI1, SPR, STAB1, STAT6, STIP1, STYXL1, SYNM, TAGLN2, TARS1, TCAP, TCIRG1, TCOF1, TGM2, TIMP1, TM4SF1, TMEM176A, TMEM176B, TNFRSF1A, TNFRSF1B, TNFRSF6B, TNIP2, TOP1, TPD52L2, TPT1, TREM2, TRIM22, TUBA1C, TYMP, TYROBP, UBE2D3, UBE2L6, UPF2, USF2, VAMP8, VSIG4, XAF1, XPO1, ZNF768

Column: Table_2.xlsx-Sheet1-Unnamed_1
Caption: surgery, difficulty breathing and artificial ventilation. The list of significant DEGs is tabulated in **Supplementary Table 2**  Click here for additional data file
Genes (100): ACSL6, ACTR1A, ACTR1B, AFG3L2, AMPD2, APEX1, ARF5, ARFGAP1, ARFGAP2, ARHGEF4, ATP6V0E2, BLVRA, CADM3, CBX7, CCNH, CIRBP, CLASP2, COL4A5, COMMD4, COQ4, CPLX2, CPSF4, CRMP1, CSPG5, DCAF8, DCUN1D2, DDB1, DNM1L, DYNC2LI1, EIF3K, ENSA, ENTPD6, EXOC3, FARSA, FEN1, FIBP, GOLGA8A, GPC1, GPRASP1, GSS, GSTZ1, HABP4, HARS1, HGSNAT, HMGB3, ICA1, KATNB1, LANCL1, LIMK1, LIN7B, LRRC20, MAGED1, MAGED2, MAGEF1, MAN1B1, MAP3K12, NDUFS1, NDUFV1, NFU1, NIT2, NME5, NPTX2, NRSN2, PARP2, PEX16, PNMA2, PNMA3, PPP2R1A, PRKRIP1, PRMT7, PSMB2, PSMD13, PSMG1, PSPC1, PTGES2, PYGB, RASL11B, RBM3, RHOT2, RUSF1, SCPEP1, SLC6A1, SNCG, SPAG7, SPG7, SPPL2B, STOML1, STRADA, SYT11, TARBP1, TOMM20, TRO, TSNAX, TSR2, UQCRC1, UROD, USP5, VPS4A, ZNF266, ZNRD2

Column: Table_2.xlsx-Sheet1-Unnamed_2
Caption: surgery, difficulty breathing and artificial ventilation. The list of significant DEGs is tabulated in **Supplementary Table 2**  Click here for additional data file
Genes (44): A2M, ABLIM1, ADAMTS1, ALDH9A1, APOC1, ARHGDIB, C1QA, C3, CD300A, CD37, CD74, CNDP2, CSF1R, CSF3R, DAD1, FN1, GBP2, GNLY, HAMP, HCLS1, HLA-DRA, IFITM1, IL10RA, ITM2A, LAPTM5, LGALS9, LPAR6, LY86, MGST2, MS4A6A, PDLIM1, PLA1A, PNRC1, PSME1, RGS10, RNASET2, SCIN, SELPLG, SLC2A5, SLCO2B1, SPARC, TMBIM4, TPPP3, TYROBP

Column: Table_2.xlsx-Sheet1-Unnamed_3
Caption: surgery, difficulty breathing and artificial ventilation. The list of significant DEGs is tabulated in **Supplementary Table 2**  Click here for additional data file
Genes (7): ARC, CAMK2B, EGR4, GFOD1, HOMER1, NPTX2, RTN2
